Paper: PMC12597824 (part 1 of 3)
Source: Rummagene, which extracts columns of genes from supplementary tables. Genes are given as human symbols even where the study used another organism, and not in the table's order.

Column: 41588_2025_2346_MOESM4_ESM.xlsx-SupplementalTable1-Supplemental_Table_1_List_of_CNV_genes_derived_from_HPRC_and_CPC_genomes
Genes (2162): A4GALT, AAK1, AARS1, ABCA1, ABCA2, ABCA7, ABCB11, ABCB7, ABCB9, ABCC6, ABCD1, ABCD2, ABHD11, ABHD16A, ABHD17A, ABR, ABT1, ABTB1, ACAA2, ACACA, ACAD10, ACADVL, ACAP3, ACBD4, ACD, ACHE, ACO2, ACOT2, ACOT8, ACP5, ACSM2B, ACTA2, ACTL9, ACTN3, ACTN4, ACTR1B, ACTR3C, ACTRT2, ACY3, ADAM30, ADAMTS10, ADAMTS16, ADAMTSL4, ADAMTSL5, ADAT2, ADD2, ADGB, ADGRB2, ADGRE1, ADGRG6, ADGRG7, ADRM1, ADSS2, AFG1L, AGAP4, AGAP5, AGAP6, AGAP9, AGPAT2, AGPAT4, AGPAT5, AIF1, AIG1, AIP, AJUBA, AKAP10, AKAP11, AKAP17A, AKAP5, AKIP1, AKNAD1, AKT3, ALAS1, ALDH2, ALG10, ALKBH4, ALPG, ALPI, ALPK3, ALPP, AMER1, AMER2, AMER3, AMIGO1, AMN1, AMPD2, ANAPC1, ANAPC15, ANAPC2, ANAPC5, ANGEL1, ANKRD13A, ANKRD20A1, ANKRD23, ANKRD30BL, ANKRD34A, ANKRD35, ANKRD36, ANKRD39, ANKRD65, ANKS1A, ANKS4B, ANLN, ANO1, ANP32E, ANXA4, ANXA8, ANXA9, AP5B1, APBA2, APH1A, APLF, APLNR, APOB, APOE, APOM, APP, AQP12A, ARF1, ARFGAP3, ARFRP1, ARHGAP25, ARHGEF10, ARHGEF35, ARHGEF5, ARHGEF9, ARL13B, ARL14EPL, ARL17B, ARL6IP4, ARMC1, ARMC10, ARMC12, ARMC2, ARMC5, ARNT, ARPC3, ARRDC1, ARSB, ARSD, ARSF, ARSH, ARSL, ASAH2, ASB12, ASB17, ASL, ASPM, ASPNAT, ASS1, ASTL, ASTN2, ASXL1, ATAD3C, ATF6, ATF7, ATP12A, ATP13A1, ATP13A2, ATP2A1, ATP5MC1, ATPAF1, AURKA, B3GALT6, B4GALT7, B4GAT1, B9D1, BAHCC1, BAHD1, BAIAP2, BANF1, BAP1, BAZ1B, BBS2, BBS5, BCAP31, BCL2L1, BCL7B, BDH1, BDP1, BEND6, BEST2, BET1L, BEX5, BFAR, BFSP2, BHLHA9, BHMT, BICD1, BICRA, BIK, BIRC7, BLTP3A, BMP10, BPY2, BRAP, BRD9, BRK1, BRMS1, BRPF3, BSPH1, BST1, BTN1A1, BTNL3, BTNL9, BUB1, BUD23, C13orf46, C1D, C1QTNF12, C1QTNF9, C2, C22orf39, C4A, C8G, CA14, CA4, CACNA1B, CALB2, CALML5, CALML6, CALY, CAMK1, CAMKK2, CAPN12, CAPRIN2, CARD10, CARD14, CARMIL2, CARNS1, CARTPT, CASKIN2, CASP1, CASP5, CASS4, CASTOR2, CATSPER1, CBR1, CBX1, CCDC116, CCDC125, CCDC127, CCDC144A, CCDC17, CCDC183, CCDC40, CCDC50, CCDC62, CCDC63, CCDC77, CCKBR, CCL11, CCL2, CCL3, CCL4, CCL7, CCM2L, CCN5, CCNB1, CCND1, CCNG1, CCNL2, CCR5, CCR6, CCRL2, CCS, CCT6A, CCT8L2, CCZ1, CD177, CD19, CD1B, CD1E, CD276, CD2BP2, CD38, CD79A, CD83, CD8B, CD99, CDC14C, CDC16, CDC34, CDC42, CDC45, CDH2, CDH3, CDK16, CDK20, CDK7, CDKL4, CDKN1A, CDR2, CDRT15, CDX2, CDY1, CEACAM6, CEBPD, CEL, CELA3B, CELF3, CELSR2, CENPH, CENPL, CENPM, CENPS, CENPT, CEP131, CEP170, CEP43, CEP57L1, CEP85, CERS2, CERS6, CES1, CES3, CFAP126, CFAP20, CFAP210, CFAP410, CFAP45, CFAP53, CFAP74, CFB, CFC1, CFL1, CFL2, CGN, CGRRF1, CHAC2, CHAMP1, CHCHD2, CHKA, CHMP1A, CHMP2A, CHMP3, CHMP6, CHORDC1, CHRAC1, CHRFAM7A, CHRNA4, CHRNA7, CHST14, CIAO1, CIART, CIMAP1A, CINP, CKMT1B, CLCC1, CLCF1, CLCNKA, CLDN23, CLDN4, CLDN5, CLEC4G, CLIC3, CLIP2, CLK3, CLN3, CLN6, CLN8, CLPB, CLPS, CLTCL1, CNGA4, CNGB3, CNIH1, CNIH2, CNNM3, CNNM4, CNOT12, CNOT3, CNRIP1, CNTN4, CNTNAP2, CNTNAP3, COG4, COL1A1, COL9A3, COPS8, CORT, COX20, COX4I2, COX7A1, COX7B, CPAP, CPLANE2, CPLX3, CPNE1, CPNE3, CPNE5, CPT1A, CRACDL, CRCP, CRHR1, CRLF2, CROCC, CRX, CRYM, CSK, CSMD1, CST6, CSTF1, CT47B1, CT55, CTAG1B, CTAG2, CTAGE4, CTAGE6, CTAGE8, CTAGE9, CTCF, CTDSPL, CTH, CTLA4, CTRL, CTSF, CTSK, CTSS, CTSW, CTTN, CTXND2, CUEDC2, CUX2, CXCR3, CXXC1, CXorf49, CXorf51A, CXorf65, CYB561D1, CYB5R3, CYFIP1, CYP21A2, CYP2C9, CYP2E1, CYP2F1, CYP46A1, CYP4A11, CYP4F12, CYSRT1, CYTL1, DAP3, DARS2, DAZ1, DBNDD1, DCAF16, DCC, DCTD, DCTPP1, DDI2, DDIT4L, DDT, DDX11, DDX19B, DDX39A, DDX41, DDX51, DDX53, DECR2, DEF6, DEF8, DEFA1, DEFA3, DEFA4, DEFA5, DEFA6, DEFB1, DEFB104A, DEFB105A, DEFB106A, DEFB107A, DEFB115, DEFB116, DEFB118, DEFB119, DEFB121, DEFB123, DEFB124, DEFB126, DEFB130A, DEFB131A, DEFB132, DENND2B, DESI2, DFFA, DGCR2, DGCR6, DGKH, DHCR7, DHFR2, DHH, DHODH, DHRS11, DHRS2, DHRS4, DHRS7B, DHRS9, DHTKD1, DHX36, DHX40, DIAPH1, DIPK1B, DIXDC1, DMBT1, DMGDH, DMRTC1, DNAAF10, DNAAF3, DNAH1, DNAH6, DNAJA2, DNAJB8, DNAJC15, DNM1L, DNMT3B, DOCK8, DOK3, DPEP2, DPEP3, DPF1, DPF2, DPH7, DPP3, DPP7, DPY19L2, DPYSL4, DRAP1, DRC4, DST, DTX2, DUS2, DUSP12, DUSP15, DUSP2, DUSP22, DUSP9, DUX4, DXO, DYDC1, DYM, DYNC2I1, DYRK4, E2F4, EAPP, EBAG9, ECEL1, ECM1, EDC3, EDC4, EDEM2, EDF1, EEF1A2, EEF2K, EEFSEC, EFEMP2, EFNA2, EGF, EHBP1, EHD2, EHHADH, EHMT1, EHMT2, EID3, EIF1AD, EIF2AK3, EIF3A, EIF3C, EIF3H, EIF3K, EIF5A, ELAC1, ELAPOR1, ELK1, ELMO3, ELN, ELOA2, ELOB, ELSPBP1, EMB, EMID1, EML2, ENDOV, ENKD1, ENPP7, ENSA, ENTPD8, EPHA8, EPHB3, EPM2A, EPN1, EPN2, EPPIN, EPS8, ERCC2, ERCC3, ERF, ERI1, ERLEC1, ERLN, ERP29, ERV3-1, ESRP2, ESS2, ESYT2, ETFBKMT, ETV2, ETV3L, ETV7, EWSR1, EXD3, EXOC3L1, EYA3, F10, F13B, F3, F7, F8A1, FABP12, FABP3, FADD, FAM107A, FAM110C, FAM193B, FAM236B, FAM236D, FAM240C, FAM246A, FAM3A, FAM50A, FAM9A, FAN1, FANCA, FANCD2, FANCE, FASTKD1, FBLN2, FBN3, FBRS, FBXL13, FBXL15, FBXO22, FBXO30, FBXO31, FBXO4, FBXO42, FBXO48, FBXW10, FBXW5, FCER1A, FCGBP, FCGR1A, FCHSD1, FCRLA, FCSK, FFAR3, FGD1, FGD4, FGF19, FGF21, FGF3, FGF4, FGFBP1, FGFBP2, FHIP1B, FIBP, FITM2, FKBP6, FKBP9, FLII, FMC1, FN3K, FOLH1, FOLR1, FOSB, FOSL1, FOXD3, FOXF1, FOXI3, FOXL1, FOXL3, FOXM1, FOXO3, FOXO4, FPGT, FRG2, FSCB, FTCD, FUCA2, FUOM, FUT1, FUT7, FUZ, FXYD5, FZD2, G6PC2, G6PD, GAA, GAB4, GABBR1, GABPB2, GABRA5, GABRB3, GABRD, GABRG3, GADD45B, GAL, GAL3ST3, GALE, GALNT13, GAS2, GATA2, GATA4, GBA1, GCNA, GCNT7, GCSH, GDF10, GDF2, GDF9, GDPD3, GET4, GFOD2, GFPT1, GGN, GGNBP2, GGT1, GGT5, GINS1, GJB1, GJC2, GK, GLT6D1, GLT8D1, GMCL1, GMFB, GMIP, GNAI3, GNAL, GNAT2, GNG13, GNL3, GOLGA6B, GP9, GPAT2, GPATCH2L, GPER1, GPM6B, GPR12, GPR148, GPR42, GPR61, GPR65, GPRC5B, GPRIN2, GPSM2, GPT2, GRAP, GREM1, GRIN1, GRK2, GRM1, GSC2, GSPT2, GSTA3, GSTA5, GSTM1, GSTM2, GSTM3, GSTM4, GSTM5, GSTP1, GSTT2, GSTT4, GSX1, GTF2I, GTF2IRD1, GUK1, GUSB, GYG2, GYPA, GYPB, GYPE, GZMM, H2AC11, H2AC19, H2AC20, H2AC21, H2BC18, H2BC21, H2BW2, H3-7, H3C13, H3C14, H4C14, H4C15, HAO2, HAUS4, HBB, HBQ1, HBZ, HCAR2, HCK, HCRTR1, HDAC3, HDGFL1, HDHD2, HECTD4, HENMT1, HERC2, HERPUD2, HES5, HFE, HHATL, HHIPL1, HIC1, HIC2, HILPDA, HIP1R, HIRA, HIVEP2, HJV, HLA-A, HLA-B, HLA-C, HLA-DPB1, HLA-DRA, HLA-E, HLA-F, HLA-G, HM13, HMGCS1, HMGN4, HMMR, HNF1A, HNF4A, HNRNPC, HP, HRAS, HRNR, HSBP1L1, HSD11B2, HSPA2, HSPA6, HTR6, HUWE1, HYDIN, HYPK, IBA57, ICE1, ID1, IDH3G, IDI1, IDI2, IER3IP1, IFITM1, IFITM2, IFITM3, IFITM5, IFNL2, IFNL3, IFT43, IGLL5, IGSF6, IL18BP, IL27, IL2RG, IL9R, ILF2, ILRUN, IMMT, IMP4, IMPDH1, INPP5A, INPPL1, INSYN1, INTS1, INTS14, IPO8, IRF8, ISLR, ITGA10, ITGAD, ITGAL, ITGAX, ITGB1BP2, ITIH1, ITIH3, ITIH4, ITIH6, ITPRIPL1, IZUMO1, IZUMO2, JAKMIP3, JMY, JOSD2, JUP, KANSL1, KANSL3, KAT14, KAT5, KBTBD12, KCNF1, KCNIP3, KCNJ12, KCNJ18, KCNK15, KCNK6, KCNK7, KCNK9, KCNMB3, KCNQ3, KCNT1, KCTD19, KCTD20, KCTD5, KCTD7, KDM3A, KDM5A, KGD4, KHDRBS1, KIAA1586, KIF21A, KIF27, KIF3B, KIF5B, KIR2DL3, KIR3DL1, KLC2, KLF13, KLHDC7A, KLHL20, KLHL40, KLHL41, KLK6, KLK7, KLRC2, KPTN, KRABD5, KRT18, KRT34, KRTAP5-11, L1CAM, LAGE3, LAIR1, LAPTM5, LAS1L, LAT, LCAT, LCN10, LCN12, LCN15, LCN6, LCN8, LCN9, LCNL1, LDLR, LEAP2, LENG1, LHFPL1, LHFPL4, LHFPL5, LHFPL7, LIG1, LIME1, LIMK1, LINGO4, LIPG, LIPH, LIPT1, LIX1L, LLGL2, LMBR1L, LMNB2, LMNTD2, LMTK1, LNX2, LOC102724197, LONRF1, LOXL1, LPA, LPAR2, LPCAT2, LRBA, LRFN4, LRP10, LRP2, LRP5, LRRC23, LRRC26, LRRC27, LRRC36, LRRC40, LRRC56, LRRC66, LRRC7, LRRC75B, LRRFIP2, LRRIQ3, LRTOMT, LRWD1, LSM2, LSM8, LSS, LST1, LTA, LTB, LTO1, LTV1, LY6L, LYG1, LYPLA2, LYRM9, LYSMD1, MAFK, MAGEA1, MAGEA11, MAGEA12, MAGEA2, MAGEA3, MAGEA6, MAGEA8, MAGEA9, MAGEC1, MAGEC3, MAGED2, MAGED4, MAGEH1, MAGT1, MAMDC4, MAN1B1, MAN2C1, MAP2, MAP4K1, MAPK1, MAPK13, MAPK14, MAPK3, MAPK4, MAPK7, MAPRE1, MAPT, MARVELD2, MATCAP2, MATN1, MBD1, MBD3L1, MC1R, MCAT, MCCC2, MCCD1, MCF2L, MCL1, MCM2, MCM4, MCRIP2, ME2, MED12, MED30, MEFV, MEIS3, METRNL, METTL26, METTL27, METTL2B, METTL9, MEX3D, MFHAS1, MFSD11, MGAM, MGLL, MICA, MICB, MIEF2, MIER2, MINDY1, MITD1, MKRN3, MLLT11, MLXIPL, MMEL1, MMGT1, MMP14, MMP2, MMP23B, MMP9, MOG, MOK, MORN1, MORN3, MOSMO, MPC1, MPG, MPI, MPIG6B, MPPED1, MPV17L, MRM1, MRM3, MRO, MRPL11, MRPL20, MRPL21, MRPL30, MRPL35, MRPL40, MRPL51, MRPL52, MRPL55, MRPL9, MRPS21, MRPS31, MSL1, MSN, MST1, MSTO1, MSX1, MT1F, MT1G, MT1M, MT1X, MT4, MTA1, MTFR1, MTHFD1, MTHFSD, MTIF3, MTLN, MUC12, MUC20, MUC3A, MUS81, MUSTN1, MXD1, MYBPHL, MYC, MYEOV, MYL11, MYL2, MYLK, MYO15B, MYO19, MYO5B, MYO7B, MZF1, MZT2A, NAA25, NAALAD2, NAGA, NAIP, NAPA, NAPEPLD, NATD1, NCAPG2, NCAPH, NCF1, NCR3, NDN, NDOR1, NDRG1, NDUFA3, NDUFA6, NDUFAF8, NDUFS8, NDUFV1, NEB, NECAP2, NEGR1, NEK4, NELFB, NELFE, NETO2, NEU1, NEURL3, NFAM1, NFAT5, NFATC2IP, NFATC3, NFILZ, NFKB2, NFKBIL1, NFU1, NGF, NICOL1, NINL, NISCH, NKD2, NKTR, NLE1, NLGN1, NLGN3, NLGN4X, NLK, NLRP6, NMB, NME8, NMI, NOB1, NOBOX, NOC3L, NONO, NOP14, NOP53, NOSTRIN, NOXA1, NPAS4, NPDC1, NPEPPS, NPFF, NPHP1, NPR1, NPTN, NPTX1, NQO1, NR2E1, NRG4, NRGN, NRIP3, NRN1, NRSN2, NRXN1, NRXN3, NSF, NSMF, NSUN3, NSUN5, NT5DC2, NTAN1, NUDCD2, NUMA1, NUP58, NUPR1, NUPR2, NUTF2, NXF2, NXNL2, OASL, OAZ3, OBSCN, OCA2, OCLN, OCM2, ODAPH, ODF2L, OFD1, OGFOD2, OGT, OPN1LW, OPN1MW, OPTN, OR6B1, ORC6, OSCAR, OTOA, OVOL1, P3H4, PABPC3, PACRG, PAGE2, PANK4, PARN, PARVB, PARVG, PAXX, PBRM1, PC, PCCA, PCCB, PCID2, PCMTD2, PCNA, PCNX3, PCSK4, PCSK9, PCYOX1, PDCD1, PDCD6, PDE10A, PDE4DIP, PDE7A, PDF, PDLIM7, PDPK1, PDPR, PDRG1, PDX1, PDXDC1, PEDS1, PEF1, PELI3, PET117, PEX10, PEX11B, PEX26, PEX3, PGA3, PGA4, PGA5, PGD, PGGHG, PGLYRP1, PGM5, PHACTR2, PHF7, PHGDH, PHKG1, PHKG2, PHOSPHO2, PHOX2A, PHPT1, PI16, PI4KB, PIAS2, PIAS3, PICK1, PIGW, PIKFYVE, PIM3, PIMREG, PITHD1, PITPNM1, PIWIL3, PKD1, PKP2, PKP3, PLA2G15, PLA2G4C, PLCD3, PLCH2, PLCL2, PLCXD1, PLEK, PLEKHG4, PLEKHM1, PLEKHO1, PLIN4, PLIN5, PLK5, PLXNA1, PLXNA3, PLXNB3, PML, PMP22, PMS2, PNCK, PNMA6A, PNO1, PNPLA1, PNPLA3, PNPLA5, PNPLA7, PNPT1, POFUT1, POGZ, POLD4, POLDIP3, POLR2A, POM121, POMC, POMZP3, POU4F1, PPARD, PPDPF, PPFIA1, PPIAL4A, PPIG, PPIP5K1, PPM1F, PPM1M, PPP1CA, PPP1R14A, PPP1R36, PPP1R3B, PPP2R2D, PPP3R1, PPP6R3, PRAG1, PRAP1, PRDM7, PRDX3, PRG2, PRG3, PRH2, PRKCZ, PRKDC, PRKN, PRKX, PRMT2IP, PRMT5, PRMT7, PRODH, PROKR1, PROS1, PROZ, PRPF3, PRPF31, PRPF38B, PRPF4, PRPSAP2, PRR14, PRR33, PRRC2A, PRRT4, PRSS27, PRSS3, PRUNE1, PSAPL1, PSD, PSG5, PSMB10, PSMB4, PSMD13, PSMD2, PSMD4, PSMD7, PSMD8, PSMG3, PSPH, PSRC1, PTCD3, PTCHD1, PTGDS, PTGER3, PTK2, PTK6, PTP4A2, PTPN11, PTPN12, PTPN18, PTPN20, PTPRCAP, PUDP, PUSL1, PVALEF, PWWP2B, PWWP4, PXT1, QARS1, QKI, QPRT, QTGAL, RAB11B, RAB12, RAB1B, RAB23, RAB32, RAB40B, RAB44, RABEP2, RABGEF1, RABL6, RAD17, RAD21, RAD51AP1, RAD9A, RAET1L, RANBP10, RASA4, RASGRP4, RASL10A, RASL11A, RASSF7, RBCK1, RBFOX3, RBM14, RBM19, RBM23, RBM28, RBM4, RBM42, RBM43, RBM8A, RBMS1, RCC1L, RCE1, RCN1, RDH16, REEP1, REEP6, REG4, RELA, RELL2, REM1, REM2, RER1, RESF1, REXO4, RFC2, RFLNB, RFPL4A, RFT1, RFTN1, RFX5, RGCC, RHBDD3, RHBDF1, RHCE, RHD, RHNO1, RHOD, RHOF, RHOU, RHOXF2, RIF1, RIIAD1, RILP, RIMBP3, RIN1, RIPOR1, RMDN1, RNASE2, RNASE3, RNASEH2C, RNASET2, RNF112, RNF121, RNF17, RNF187, RNF19B, RNF208, RNF212, RNF213, RNF223, RNF224, RNF227, RNF34, RNPC3, ROCK1, ROGDI, RORC, RPEL1, RPIA, RPL10A, RPL17, RPL21, RPL27, RPL35A, RPL6, RPLP0, RPRD2, RPS10, RPS12, RPS17, RPS3A, RPS9, RPTN, RPTOR, RRAGB, RRN3, RRP7A, RSBN1L, RSPH10B, RTCB, RTEL1, RTF2, RTP5, RUSF1, RUVBL1, RXRA, RYR1, S100A10, S100A11, SAA2, SAGE1, SAMD10, SAMM50, SAP30BP, SARDH, SARS1, SART1, SBDS, SBK1, SCAMP2, SCAMP5, SCART1, SCCPDH, SCG5, SCN2A, SCNM1, SCYL1, SDCCAG8, SDF2L1, SDF4, SDHA, SDR42E2, SEC11A, SEC14L1, SEC22B, SEC22C, SEC61A1, SEH1L, SEL1L3, SELENBP1, SELENOW, SEMA3G, SEMA4A, SEMA4C, SEMA6C, SEMA7A, SENP5, SEPTIN1, SERF1A, SERF2, SERHL2, SERTAD1, SESN1, SETD4, SETDB1, SFMBT1, SFT2D1, SFXN4, SGCA, SGCB, SGCG, SGF29, SGMS1, SGSH, SH2D2A, SH3BGRL3, SHANK2, SHC2, SHCBP1, SHMT1, SHOX, SHPRH, SIGIRR, SIGLEC14, SINHCAF, SIPA1, SIRT3, SKA1, SKI, SLC10A3, SLC12A4, SLC16A8, SLC27A5, SLC28A1, SLC29A2, SLC35E2B, SLC38A10, SLC43A3, SLC44A4, SLC51A, SLC52A3, SLC8A2, SMAD4, SMAD7, SMCR8, SMDT1, SMG1, SMIM20, SMIM29, SMIM38, SMIM5, SMPD3, SMPD4, SMPDL3B, SNAI1, SNAPIN, SNCA, SNRNP200, SNRNP27, SNRNP40, SNRPC, SNRPG, SNRPN, SNURF, SNX12, SNX15, SNX27, SNX3, SNX32, SOHLH1, SORD, SORT1, SOS2, SOX7, SPACA5, SPAG11B, SPAG4, SPANXA2, SPANXB1, SPANXC, SPANXD, SPANXN5, SPATA13, SPATA18, SPATA21, SPATA33, SPC25, SPCS1, SPDEF, SPDYE1, SPDYE11, SPDYE13, SPDYE14, SPDYE15, SPDYE16, SPDYE17, SPDYE2, SPDYE21, SPDYE5, SPDYE6, SPDYE8, SPDYE9, SPECC1, SPIB, SPIDR, SPMAP2, SPMIP9, SPN, SPOCD1, SPPL2C, SPRED3, SPRN, SPRR2D, SPTBN2, SRCAP, SRMS, SRPK1, SRPK3, SRRM2, SRRT, SRSF11, SRSF3, SS18L2, SSNA1, SSR4, SSRP1, SSX1, SSX2, SSX3, SSX4, SSX7, ST3GAL2, STAB1, STAR, STEAP1B, STEAP2, STH, STIMATE, STING1, STK32C, STK33, STK38, STK39, STKLD1, STPG3, STRC, STX11, STX19, STX1A, STXBP3, STYXL1, SUCLG1, SULT2A1, SULT4A1, SUMF2, SURF1, SURF2, SURF4, SV2A, SYCE1, SYDE1, SYNGR2, SYPL2, SYT10, SYT12, SYT15, SZRD1, TACSTD2, TAF1, TAF11, TAF13, TAF9, TARBP2, TARM1, TARS2, TAS2R13, TBC1D10A, TBC1D16, TBC1D20, TBC1D21, TBC1D26, TBC1D28, TBC1D3, TBC1D31, TBC1D5, TBC1D8B, TBCD, TBL2, TBX1, TBX10, TBX15, TBXT, TCAF2, TCF20, TCFL5, TCHH, TCIRG1, TCP11, TDRD1, TDRKH, TEAD3, TEAD4, TEDC1, TEPSIN, TESMIN, TEX13A, TEX22, TEX28, TEX38, TEX50, TFPT, TGFA, TGFB1I1, TGFB3, THEM4, THEM5, THNSL2, THOC3, THY1, TIA1, TIGD3, TIGD7, TIMM13, TIMM22, TIMM23B, TINAGL1, TIPE2, TJP1, TKTL1, TLR9, TM9SF4, TMC4, TMC8, TMED9, TMEM100, TMEM106B, TMEM108, TMEM11, TMEM116, TMEM121, TMEM127, TMEM129, TMEM131, TMEM134, TMEM141, TMEM150A, TMEM151A, TMEM158, TMEM167A, TMEM168, TMEM18, TMEM210, TMEM230, TMEM240, TMEM248, TMEM252, TMEM265, TMEM270, TMEM52, TMEM54, TMEM60, TMEM9, TMEM94, TMOD4, TMPRSS9, TMSB15A, TNF, TNFAIP6, TNFRSF14, TNFRSF18, TNFRSF4, TNFRSF6B, TNFSF11, TNKS, TNNC1, TNNI3, TNXB, TOP3A, TPCN2, TPGS1, TPI1, TPPP3, TPRA1, TPRN, TPRX1, TPSAB1, TPSB2, TPTE, TPX2, TRABD2A, TRAF2, TRAFD1, TRARG1, TRIB3, TRIM11, TRIM16, TRIM17, TRIM25, TRIM28, TRIM43B, TRIM48, TRIM49, TRIM50, TRIM51G, TRIM64, TRIM66, TRIM73, TRIM74, TRIM77, TRIML1, TRIML2, TRIR, TRMT9B, TRNAU1AP, TRPM1, TRPS1, TSEN54, TSGA10IP, TSHB, TSNAXIP1, TSPAN11, TSPAN2, TSPAN3, TSPO, TSR2, TSSK2, TTC1, TTC34, TTLL1, TTLL12, TTLL9, TTYH1, TUBA1A, TUBA8, TUBAL3, TUBB3, TUBB4B, TUBB8B, TUBGCP3, TUFM, TUFT1, TULP1, TULP3, TWF2, TXNIP, TYMS, TYW1, TZMP1, U2AF2, UAP1L1, UBA1, UBE2M, UBE2V1, UBL4A, UBL7, UBR4, UBXN11, UBXN7, UCN2, UCN3, UFD1, UGT2B10, UGT2B15, UGT2B17, UGT2B28, ULK2, ULK3, UNC45B, UNC93B1, UNCX, UPF3A, UPK3B, UQCC5, UQCRC2, UQCRQ, URAD, USF1, USP12, USP14, USP17L2, USP19, USP2, USP22, USP34, USP51, UTP23, UTRN, VAMP1, VAMP7, VASH1, VAV2, VCPKMT, VCX, VCY, VGLL3, VIPR2, VMA22, VPS16, VPS35, VPS45, VPS4A, VPS53, VPS72, VSIG4, VSTM1, VSX2, VWA1, VWA3A, VWA8, VWCE, VWDE, VWF, WARS2, WBP2NL, WDR1, WDR11, WDR37, WDR73, WDR82, WDR87, WFIKKN1, WHR1, XAGE3, XAGE5, XPO1, XPO6, XYLT1, YARS2, YDJC, YIF1A, YPEL1, YTHDF1, YWHAE, YY1AP1, ZAP70, ZBED1, ZBTB1, ZBTB12, ZBTB18, ZBTB25, ZBTB45, ZBTB47, ZC2HC1B, ZC3H11B, ZC3H12B, ZC3HC1, ZC4H2, ZCCHC17, ZCCHC18, ZDHHC1, ZDHHC11, ZDHHC24, ZFAND2A, ZFP14, ZFP30, ZFP57, ZFP82, ZFP90, ZFTRAF1, ZGPAT, ZIM3, ZMAT1, ZMYM3, ZMYND19, ZNF101, ZNF107, ZNF117, ZNF138, ZNF14, ZNF146, ZNF182, ZNF200, ZNF217, ZNF254, ZNF260, ZNF263, ZNF273, ZNF281, ZNF324, ZNF333, ZNF33B, ZNF345, ZNF382, ZNF383, ZNF420, ZNF446, ZNF449, ZNF451, ZNF461, ZNF468, ZNF479, ZNF48, ZNF496, ZNF511, ZNF527, ZNF529, ZNF540, ZNF541, ZNF558, ZNF565, ZNF566, ZNF567, ZNF568, ZNF569, ZNF570, ZNF571, ZNF573, ZNF592, ZNF595, ZNF596, ZNF607, ZNF627, ZNF658, ZNF664, ZNF669, ZNF675, ZNF679, ZNF680, ZNF681, ZNF687, ZNF688, ZNF689, ZNF697, ZNF716, ZNF724, ZNF726, ZNF728, ZNF730, ZNF735, ZNF736, ZNF737, ZNF747, ZNF750, ZNF75D, ZNF76, ZNF761, ZNF764, ZNF765, ZNF768, ZNF771, ZNF785, ZNF790, ZNF793, ZNF799, ZNF813, ZNF829, ZNF835, ZNF839, ZNF843, ZNF850, ZNF875, ZNF91, ZNF92, ZNHIT3, ZNRD2, ZP2, ZP3, ZRANB2, ZSCAN2, ZSWIM9
